Paper: PMC10121712 (part 19 of 38)
Source: Rummagene, which extracts columns of genes from supplementary tables. Genes are given as human symbols even where the study used another organism, and not in the table's order.

Column: 41467_2023_37437_MOESM11_ESM.xlsx-Oligodendrocytes_0_7-Unnamed_0
Caption: compared to all other cell states in the same cell type (Supplementary Datasets 7, **8**)  Supplementary Dataset 8
Genes (2459): A1BG AASS AATF ABCA2 ABCA5 ABCA8 ABCC1 ABCC11 ABCC4 ABCD2 ABHD12 ABHD12B ABHD17A ABHD17B ABHD6 ABI1 ABI2 ABLIM1 ABLIM2 ABR ABTB2 ACACB ACADSB ACAP2 ACER3 ACP7 ACSL1 ACSS1 ACSS2 ACTB ACTG1 ACTR1B ACVR1C ACVR2A ACVR2B ADAM10 ADAM19 ADAM23 ADAMTS17 ADAMTS18 ADAMTS19 ADAMTS6 ADAMTSL2 ADAMTSL3 ADAP1 ADARB2 ADCY9 ADD3 ADGRA3 ADGRB3 ADGRE5 ADGRL3 ADI1 ADORA1 ADRA1A ADSS1 ADSS2 AEBP2 AEN AFAP1 AFMID AGBL3 AGFG1 AGMO AGO3 AGPAT4 AGRN AGT AHR AIDA AIG1 AJAP1 AK5 AK7 AKAP12 AKAP13 AKAP17A AKAP19 AKAP6 AKAP9 ALDH18A1 ALDH1A2 ALG1L2 ALKBH8 AMER2 AMOTL1 AMPD3 AMPH AMZ1 ANAPC10 ANAPC5 ANGEL1 ANGPT2 ANK2 ANK3 ANKH ANKIB1 ANKRD10 ANKRD17 ANKRD18A ANKRD28 ANKRD36 ANKRD36B ANKRD44 ANKRD50 ANKUB1 ANLN ANO4 ANO5 ANO6 ANTKMT ANTXR2 ANXA5 ANXA6 AOX1 AP2A1 AP3B1 APBA1 APBA2 APBB2 APC APCDD1 APLP1 APPL2 ARFGEF2 ARFGEF3 ARGLU1 ARHGAP1 ARHGAP10 ARHGAP12 ARHGAP15 ARHGAP17 ARHGAP20 ARHGAP21 ARHGAP32 ARHGAP42 ARHGAP5 ARHGEF11 ARHGEF12 ARHGEF26 ARHGEF3 ARHGEF37 ARHGEF4 ARHGEF7 ARHGEF9 ARID1B ARID3A ARID4B ARL14EP ARL15 ARL6IP5 ARL8A ARMC9 ARNT2 ARPP19 ARRB1 ARRDC3 ARSB ARSG ARSI ART3 ASAH1 ASAP1 ASAP2 ASCC3 ASIC1 ASIC2 ASPA ASPHD1 ASPRV1 ASRGL1 ASTN1 ASTN2 ASXL3 ASZ1 ATAD2B ATAD3C ATF1 ATF7IP2 ATG16L2 ATG2B ATG3 ATG7 ATOSA ATP11A ATP1A1 ATP1B1 ATP2B1 ATP2B4 ATP2C1 ATP5ME ATP6V0A1 ATP6V0B ATP6V1E1 ATP6V1F ATP8A1 ATP8A2 ATP9A ATRNL1 ATXN10 AUH AUTS2 AVEN AVPI1 B2M B4GALT6 BACE2 BACH2 BAHD1 BAZ1A BAZ2B BBS9 BBX BCAN BCAR1 BCAR3 BCAT1 BCHE BCL2 BCL2L1 BCL2L11 BCL6 BCO2 BEND6 BEND7 BEX2 BEX4 BHLHE41 BICDL1 BIN1 BMP1 BMP7 BMP8B BMPER BMPR1A BMPR2 BOD1L1 BPNT2 BRAF BRD10 BRD2 BRI3BP BRINP1 BRINP2 BRINP3 BRMS1L BROX BRSK1 BTBD3 BTF3 BTG2 BZW2 C10orf90 C11orf71 C14orf132 C1orf122 C1orf21 C21orf91 C2CD2 C2orf69 C2orf72 C3 C3orf70 C6orf89 C9orf85 CA10 CA2 CAB39 CABCOCO1 CABLES1 CABYR CACHD1 CACNA1A CACNA1C CADM2 CADPS CADPS2 CALCRL CAMK2B CAMK2D CAMK2G CAMK2N1 CAMK4 CANX CAPN7 CAPRIN2 CARMIL1 CARNS1 CASK CASP7 CASZ1 CATSPER2 CAV1 CAV2 CAVIN1 CBFA2T2 CBL CBLB CBR1 CC2D2B CCDC122 CCDC148 CCDC200 CCDC22 CCDC39 CCDC50 CCDC6 CCDC62 CCDC88A CCDC91 CCN5 CCNG2 CCNL1 CCNY CCP110 CD164 CD200 CD46 CD81 CD82 CD9 CD96 CD99 CD99L2 CDC14A CDC14B CDC40 CDC42BPB CDC42EP1 CDC42EP4 CDC42SE2 CDH1 CDH10 CDH13 CDH18 CDH19 CDH20 CDH8 CDK14 CDK18 CDK6 CDK8 CDKAL1 CDKL1 CDKL2 CDKL5 CDKN1A CDKN1C CDKN2A CDKN2B CDKN2C CDON CDYL2 CEBPD CECR2 CELF2 CELSR2 CEMIP CEMIP2 CENPI CEP112 CEP126 CEP128 CEP57 CEP85 CEP85L CEPT1 CERCAM CERS6 CETN3 CFTR CHADL CHCHD10 CHCHD3 CHD6 CHD7 CHKA CHL1 CHMP4B CHMP7 CHPT1 CHRM2 CHRM5 CHRNA4 CHST11 CHST15 CHST9 CILK1 CITED4 CKB CKS1B CLCN2 CLCN3 CLCN4 CLDND1 CLEC2D CLIC4 CLIP1 CLIP2 CLTCL1 CLU CLUL1 CLVS2 CMYA5 CNDP1 CNKSR2 CNKSR3 CNN2 CNN3 CNOT2 CNP CNST CNTLN CNTN1 CNTN2 CNTN3 CNTN4 CNTNAP2 CNTNAP3 CNTNAP4 COA4 COBL COL10A1 COL11A1 COL16A1 COL19A1 COL4A5 COL9A2 COL9A3 COLGALT2 COMMD1 COMT COP1 COQ7 CORO1C CORO2B COX10 COX19 COX4I1 COX5B CPAP CPB1 CPE CPEB1 CPEB2 CPEB3 CPPED1 CPQ CPSF6 CPXM2 CR1 CR1L CRACD CRB1 CRB2 CREB5 CREBBP CRLF3 CRTC3 CRY2 CRYAB CRYBG3 CRYL1 CSF1 CSGALNACT1 CSMD1 CSMD2 CSMD3 CSNK1G3 CSPG5 CSRNP3 CSRP1 CSTB CTBP2 CTNNA1 CTNNA2 CTNNA3 CTNNBIP1 CTNND2 CTNS CTSF CTSO CTTNBP2 CTTNBP2NL CXADR CXCR4 CYBRD1 CYFIP2 CYP27A1 CYSTM1 CYTH1 DACH2 DACT1 DAD1 DAZAP2 DCAF17 DCAF6 DCAF7 DCBLD2 DCP2 DCUN1D1 DDAH1 DDB2 DDX10 DDX24 DDX5 DENND10 DENND1B DENND2A DENND4A DENND4C DENND5A DENND5B DEUP1 DGKD DGKH DGLUCY DHCR24 DHPS DHRS7 DHRSX DICER1 DIP2A DIP2B DIPK2B DIS3L2 DISC1 DLC1 DLEU7 DLG1 DLGAP1 DMAC1 DMD DMRT2 DNAH1 DNAH17 DNAJC12 DNAJC6 DNHD1 DNM3 DNMBP DOCK1 DOCK2 DOCK3 DOCK4 DOCK5 DOCK6 DOCK7 DOHH DOK5 DOK6 DOT1L DPP10 DPP6 DPP7 DPY19L2 DPY19L3 DPYD DPYSL2 DPYSL5 DRC10 DRD2 DSCAM DST DSTYK DTD1 DTNA DTWD1 DTWD2 DTX3 DUOX1 DUSP10 DUSP3 DUXB DYNC1I1 DYSF DZIP1 E2F3 EBF4 ECE1 ECI1 EEF2K EEPD1 EFHD1 EFR3B EFS EGFR EID1 EIF1 EIF1B EIF4A3 EIF4G3 ELAPOR1 ELAPOR2 ELF1 ELL2 ELMO1 ELN ELOVL7 ELP4 ELP5 EMC10 EMILIN2 EML1 EML5 ENAH ENDOD1 ENO2 ENO4 ENOSF1 ENOX1 ENOX2 ENPP2 ENPP6 ENTPD5 EPB41L2 EPB41L3 EPB41L4A EPC1 EPCIP EPHA3 EPHB1 EPHB2 EPHX2 EPS8 ERBB4 ERBIN ERCC1 ERGIC2 ERLN ERMN ERMP1 ERRFI1 ESRRG ESYT2 ETFB ETV1 ETV6 EVI5 EVL EXOC6 EXOC6B EXOSC10 EXOSC8 EXT2 EXTL1 EYA1 EYA4 FADS2 FAF1 FAHD2B FAIM2 FAM107B FAM110B FAM110C FAM135B FAM13A FAM13C FAM167A FAM168B FAM169A FAM171A1 FAM171B FAM178B FAM181B FAM193B FAM222A FAM227B FAM241A FAM53A FAM89A FAM8A1 FANCB FANCM FAR2 FARP2 FAT1 FAT4 FAU FAXDC2 FBN1 FBXL17 FBXL2 FBXL7 FBXO11 FBXO2 FBXO32 FBXO34 FBXO7 FCHO1 FCHO2 FCHSD2 FDFT1 FDPS FER FERMT1 FEZ1 FEZ2 FGD4 FGF1 FGF12 FGF14 FGF2 FGF22 FGFR2 FGGY FH FHDC1 FHIP2A FHIT FHL1 FHOD3 FIGN FILIP1 FLACC1 FLRT1 FMN2 FMO5 FN3K FNBP1 FNBP1L FNDC3A FNDC3B FNIP2 FNTB FOLH1 FOXJ3 FOXN3 FREM2 FRK FRMD4A FRMD4B FRMD6 FRMD8 FRMPD1 FRMPD4 FRY FRYL FSCN1 FTCD FTH1 FTL FTO FUT8 FUT9 FYCO1 FYN FZD3 G2E3 GAB2 GABARAPL2 GABRB1 GABRG3 GALNT1 GALNT13 GALNT18 GALNT2 GAPDH GARIN2 GARNL3 GAS6 GAS7 GASK1B GATAD1 GATD3 GATM GBE1 GCA GCNT2 GDA GDI2 GDPD1 GFOD1 GGCX GHR GIPC2 GIPR GJB1 GK5 GLCCI1 GLDC GLDN GLRA2 GLRB GLTP GLUD1 GLUL GLYATL2 GMNN GNA14 GNAI1 GNAI2 GNAL GNAO1 GNAQ GNAS GNB4 GNG12 GNG2 GNPTAB GNPTG GNRHR GOLGA4 GOLGA6L7 GOLGA7 GOLGA8A GOLGA8B GOLGB1 GOLIM4 GOLM1 GORASP2 GOT1 GPAT4 GPATCH2 GPC6 GPCPD1 GPHN GPIHBP1 GPM6A GPM6B GPR107 GPR137B GPR155 GPR158 GPR17 GPR176 GPR37 GPR37L1 GPRIN3 GPT2 GPX4 GRAMD1B GRAMD1C GRAMD2B GRB10 GRB14 GREB1 GREB1L GREM1 GRIA2 GRIA3 GRIA4 GRID2 GRIK2 GRIK4 GRIN2A GRIP1 GRM3 GRM8 GRWD1 GSG1L GSN GSR GSTK1 GSTP1 GTF2F2 GTPBP6 GUCY1A2 GUCY1B1 GULP1 GXYLT2 H1-2 H2AC25 H2AC6 H2BC18 H2BC21 H2BC5 HACD2 HAPLN2 HCN2 HDAC4 HDAC7 HDAC8 HDAC9 HEATR5A HECTD2 HECW2 HEG1 HELB HELZ HEPACAM HEPH HEPN1 HERC5 HERPUD1 HEY2 HFM1 HHIP HIC2 HIF1A HIF3A HINT3 HIP1 HIP1R HIPK3 HIVEP1 HIVEP3 HK1 HK2 HLA-A HLA-B HLA-C HMGCS1 HMSD HNMT HNRNPLL HOMER1 HOOK2 HOXD1 HP1BP3 HPCAL1 HPS3 HS6ST3 HSD11B1 HSD17B12 HSD17B7 HSP90AA1 HSP90AB1 HSP90B1 HSPA12A HSPA2 HSPA5 HSPB1 HSPH1 HYDIN IAH1 IARS1 IARS2 IDH2 IDNK IFI16 IFI27L2 IFI44 IFIH1 IFIT1 IFIT2 IFIT3 IFT27 IFT43 IFT57 IFT88 IGSF11 IGSF8 IKZF2 IL16 IL1RAP IL1RAPL1 IL6ST ILDR2 IMPG2 INPP4A INPPL1 INSM1 INSYN2A INSYN2B INTS10 INTS9 INTU IP6K3 IPCEF1 IPO13 IPO8 IQGAP1 IQSEC1 IRAK2 IRF2BP2 ITFG1 ITGA1 ITGA2 ITGA6 ITGB4 ITGB8 ITM2A ITPK1 ITPKB ITPR1 ITPR2 ITPRID1 ITPRIP ITSN1 IZUMO4 JAG1 JAKMIP2 JAKMIP3 JAM3 JARID2 JAZF1 JCAD JMJD1C JMY JOSD1 JPT2 JUP KANK1 KAT2B KAT6B KATNAL1 KATNAL2 KBTBD11 KCNAB1 KCND2 KCND3 KCNH1 KCNIP1 KCNIP3 KCNIP4 KCNJ2 KCNK1 KCNK10 KCNK6 KCNMA1 KCNMB4 KCNN2 KCNQ1 KCNQ3 KCNS3 KCNT2 KCTD1 KCTD4 KCTD8 KDM2B KDM4C KDM5A KDM6B KDR KDSR KEL KHDRBS3 KIAA0586 KIAA0930 KIAA1217 KIAA1549 KIDINS220 KIF13A KIF13B KIF19 KIF1B KIF21A KIF5C KIF6 KIFAP3 KIFC3 KIRREL3 KIT KLF12 KLF3 KLF9 KLHL13 KLHL23 KLHL29 KLHL4 KLHL5 KLK6 KLRC4-KLRK1 KLRD1 KMT2D KMT5B KNOP1 KRCC1 KREMEN1 KTN1 L3MBTL4 LAMA2 LAMA4 LAMA5 LAMP2 LANCL1 LANCL2 LAPTM4B LARGE1 LARS1 LATS1 LATS2 LAYN LCORL LDB3 LDLR LDLRAD4 LDLRAP1 LDOC1 LEPR LGALS3BP LGI1 LGI4 LGR4 LGR5 LHFPL2 LHFPL3 LHFPL6 LHPP LIMCH1 LIMD1 LIMS2 LIN54 LIPA LIPC LITAF LLGL2 LMNA LMO3 LMTK1 LONRF1 LONRF2 LPCAT2 LPL LPP LRBA LRCH3 LRFN4 LRIG1 LRIG3 LRMDA LRP1 LRP11 LRP12 LRP1B LRP2 LRP5 LRP6 LRRC39 LRRC42 LRRC4B LRRC4C LRRC57 LRRC63 LRRC7 LRRC75B LRRC8A LRRC8B LRRFIP1 LRRK2 LRRTM2 LRRTM3 LRRTM4 LSAMP LSS LTBP1 LTBP4 LURAP1 LUZP1 LUZP2 LYPLAL1 LZTS2 MACIR MACROD2 MACROH2A1 MACROH2A2 MAF MAGEC3 MAGED1 MAGI1 MAGI3 MALRD1 MAML1 MAML2 MAML3 MAN1A1 MAN1A2 MAN2A1 MAN2A2 MANSC1 MAP1LC3A MAP1LC3B MAP2 MAP2K5 MAP3K11 MAP3K13 MAP3K14 MAP3K20 MAP3K5 MAP3K7 MAP4K3 MAP4K4 MAP4K5 MAP7 MAPRE2 MAPT MARCHF1 MARCHF10 MARCHF3 MARCHF8 MARCKS MARK1 MAST3 MAST4 MAT2A MATN2 MAX MBD5 MBNL2 MBNL3 MCAM MCC MCM8 MCOLN1 MCU MDGA2 ME1 MED11 MED12L MED13L MED14 MEF2A MEGF10 MEGF9 MEIS2 MESD MEST MET METAP1D METRN METTL21A METTL3 MFAP3L MFGE8 MFN1 MGAT4A MGLL MIDEAS MINDY1 MINDY2 MINDY3 MIPOL1 MITF MKLN1 MLLT3 MMACHC MMP16 MMP17 MMP24OS MN1 MND1 MOB1B MOB3B MOBP MOCS1 MOCS2 MOG MOSPD2 MPC1 MPDZ MPP3 MPPED2 MPZ MPZL1 MRAS MRPL24 MRPL36 MRPL43 MRPL51 MRPL9 MRPS12 MRPS6 MRTFA MRTFB MSI2 MSMO1 MSRA MSS51 MT-ATP6 MT-CO2 MT-CO3 MT-CYB MT-ND1 MT-ND3 MT2A MT3 MTA3 MTARC1 MTCH1 MTCL2 MTHFD1L MTMR10 MTRF1 MTSS1 MTUS1 MTUS2 MVB12B MVP MXI1 MYCN MYEF2 MYH10 MYH11 MYO10 MYO15B MYO1E MYO5A MYO5B MYO6 MYO9A MYRIP MYSM1 MYT1L N4BP2 NAA50 NAALAD2 NAALADL2 NAGLU NAIP NALCN NALF1 NAP1L2 NAP1L4 NAV1 NAV2 NAV3 NBEA NBPF1 NBPF14 NBPF15 NBPF19 NBPF26 NBPF9 NCALD NCAM1 NCAM2 NCBP3 NCKAP5 NCMAP NCOA1 NCOA2 NCOA7 NDC1 NDN NDRG1 NDST3 NDUFA12 NDUFAF6 NDUFB10 NDUFV1 NEBL NECAB1 NECTIN3 NEDD4 NEDD4L NEGR1 NEK1 NEK10 NEK3 NEK4 NEK5 NEK6 NEK7 NELFB NELL1 NELL2 NENF NEO1 NES NETO2 NEURL1B NEXMIF NFASC NFE2L3 NFIA NFIL3 NFIX NFKB1 NFKBIZ NHERF1 NHS NHSL1 NIN NINJ1 NINJ2 NINL NIPAL4 NKAIN1 NKAIN2 NKAIN3 NKX2-2 NKX6-2 NLGN1 NLGN4X NLN NME3 NME9 NMNAT2 NMUR2 NOL4 NOL4L NOTCH2 NOVA1 NOVA2 NPC1 NPTX1 NR1D2 NR3C2 NRCAM NREP NRIP1 NRXN1 NRXN3 NSDHL NSMAF NT5DC1 NTM NTNG1 NTRK2 NTRK3 NUAK2 NUCKS1 NUDCD2 NUDT3 NUF2 NUP210L NUP58 NUPR1 NUS1 NXPH1 OAF ODF2L OGFRL1 OGN OLFM3 OLFML2B OLIG2 OMG OPALIN OPCML OPHN1 OPTN OR7C1 OSBPL1A OSBPL3 OSBPL5 OSBPL6 OTUD7A P2RX7 P4HA1 PACS2 PADI2 PAG1 PAK1 PAK2 PAK5 PAM PANK1 PANK3 PAPSS1 PAQR6 PARD3 PARD3B PARD6G PARP1 PARP11 PARP14 PARP8 PASK PAWR PBX1 PC PCBP3 PCDH10 PCDH11X PCDH11Y PCDH15 PCDH17 PCDH7 PCDH9 PCGF5 PCLO PCNX2 PCSK1 PCSK1N PCSK5 PCSK6 PCTP PDC PDCD11 PDE1A PDE1C PDE3A PDE3B PDE4B PDE4D PDE4DIP PDE5A PDE6B PDE8A PDE8B PDE9A PDGFC PDHB PDIA2 PDIA5 PDK2 PDLIM5 PDXDC1 PDZD2 PEAK1 PEBP1 PELI1 PEPD PER3 PEX1 PEX5L PFKFB3 PFKL PFN1 PFN2 PGAP4 PGBD5 PGM5 PHACTR1 PHACTR3 PHB1 PHC3 PHETA1 PHF14 PHF21A PHGDH PHKA1 PHLDA3 PHLDB1 PHPT1 PHTF2 PHYHIPL PI16 PICALM PICK1 PID1 PIEZO2 PIGC PIGH PIK3C2B PIK3CA PIK3R1 PINX1 PIP PIP4K2A PIP4P1 PIP5K1B PIR PITPNC1 PITRM1 PJA2 PKD2L2 PKNOX2 PKP2 PKP4 PLA2G4C PLAAT3 PLAAT4 PLAAT5 PLAG1 PLCB1 PLCB3 PLCB4 PLCG2 PLCL1 PLCL2 PLD1 PLD5 PLEC PLEKHA1 PLEKHA2 PLEKHA5 PLEKHA7 PLEKHB1 PLEKHG1 PLEKHG4 PLEKHH1 PLIN3 PLLP PLOD2 PLOD3 PLP1 PLPP1 PLPP2 PLPP4 PLPPR1 PLPPR4 PLPPR5 PLS3 PLSCR4 PLXDC2 PLXND1 PMP2 PMP22 PNISR PNPLA8 POGZ POLA1 POLDIP3 POLR2F POLR3G PON2 POP5 POPDC1 POPDC3 POU2AF1 PPA1 PPHLN1 PPM1B PPM1E PPP1R12A PPP1R12B PPP1R12C PPP1R13B PPP1R14A PPP1R3E PPP1R9A PPP2CB PPP2R1A PPP2R2A PPP2R2B PPP2R2C PPP2R3A PPP3CA PPWD1 PRAG1 PRB2 PRCD PRCP PRDM2 PRDM5 PRDM6 PRDM8 PRDX3 PRELID3A PREX2 PRICKLE1 PRICKLE2 PRKACB PRKAG2 PRKAR2B PRKCA PRKCE PRKCSH PRKCZ PRKD1 PRKX PRMT2 PRNP PROCA1 PROX1 PRR16 PRR5L PRRX1 PRSS51 PRTFDC1 PRTG PRUNE2 PSD2 PSD3 PSEN1 PSMA1 PSMB9 PSRC1 PTAR1 PTBP2 PTBP3 PTEN PTGFRN PTGR1 PTK2 PTN PTPDC1 PTPRD PTPRE PTPRF PTPRG PTPRH PTPRK PTPRM PTPRN2 PTPRO PTPRR PTPRS PTPRZ1 PWWP3B PXK PYGL PYGO1 QDPR QKI QSER1 R3HCC1 R3HDM1 RAB11FIP4 RAB2A RAB31 RAB3C RAB3IP RAB40B RAB8B RABGAP1L RABL3 RAD21 RAI14 RALGAPA1 RALGPS1 RALGPS2 RALYL RAMP1 RANBP1 RANBP17 RANGAP1 RAP1GDS1 RAP2A RAPGEF1 RAPGEF2 RAPGEF3 RAPGEF5 RAPH1 RARS2 RASA1 RASA3 RASAL2 RASGEF1A RASGEF1B RASGEF1C RASGRF1 RASGRP1 RASGRP3 RASSF3 RB1 RB1CC1 RBAK-RBAKDN RBBP8 RBFOX1 RBM11 RBM33 RBMS1 RBP1 RBP7 RBPJ RCAN2 RCAN3 RCBTB1 RCN1 RECK REDIC1 REEP1 REEP3 RELN RENBP REPS1 RERE REST REV3L REXO2 RFTN2 RFX3 RFX7 RGCC RGL1 RGMA RGN RGS11 RGS7BP RHBDL2 RHEB RHOBTB1 RHOBTB3 RHOG RHOJ RHPN2 RIC3 RICTOR RILPL1 RIMKLB RIMS1 RIMS2 RIN2 RINL RMC1 RNASE1 RNF125 RNF13 RNF135 RNF141 RNF144A RNF146 RNF150 RNF152 RNF157 RNF180 RNF20 RNF213 RNF217 RNF220 RNH1 RNLS ROBO1 ROR1 RORB RPA1 RPGR RPH3AL RPL10 RPL22L1 RPL30 RPL31 RPL32 RPL5 RPLP1 RPN2 RPS15 RPS27L RPS6KA3 RPS6KA5 RPS6KA6 RPS6KL1 RPTOR RRAGA RRAGD RRAS2 RRH RRP15 RSF1 RSRP1 RTN1 RTN3 RTN4 RTN4RL1 RUNDC3B RUNX1T1 RUNX2 RWDD2A RYR3 S100A1 S100A13 S100A6 S100B S1PR5 SACS SAFB2 SALL3 SAMD1 SAMD12 SAMD13 SAMD4A SAMHD1 SASH1 SBDS SCAF11 SCARB1 SCCPDH SCD SCD5 SCEL SCMH1 SCN1B SCN2A SCN2B SCN3A SCN9A SCPEP1 SCRG1 SCRN1 SDCCAG8 SDHA SDK1 SDK2 SEC11C SEC14L2 SEC14L5 SEC22C SELENOP SEMA3B SEMA3C SEMA3D SEMA3E SEMA4B SEMA4D SEMA5A SEMA6D SEMA7A SEPTIN7 SEPTIN8 SERHL2 SERPINB1 SERPINB9 SERPINI1 SERTAD2 SERTAD4 SESN2 SESTD1 SETD1B SETD4 SETD5 SETD7 SEZ6L2 SF1 SFMBT2 SFSWAP SFT2D1 SGCD SGCE SGCZ SGIP1 SGK1 SGMS2 SGSM1 SGTB SH3BGRL SH3BP4 SH3BP5 SH3D19 SH3GL2 SH3GL3 SH3GLB2 SH3KBP1 SH3PXD2B SH3RF3 SH3TC2 SH3YL1 SHANK3 SHISA6 SHISA7 SHISA9 SHROOM1 SHTN1 SIGIRR SIK2 SIK3 SIM2 SIMC1 SIPA1L1 SIRPA SKAP1 SKAP2 SLC13A3 SLC16A10 SLC16A7 SLC1A1 SLC1A3 SLC20A2 SLC22A15 SLC24A3 SLC24A4 SLC25A13 SLC25A15 SLC25A18 SLC25A26 SLC25A27 SLC25A29 SLC25A33 SLC25A45 SLC25A48 SLC2A12 SLC2A13 SLC2A2 SLC31A2 SLC35D1 SLC35D2 SLC35E4 SLC35F1 SLC35G1 SLC39A11 SLC39A6 SLC41A2 SLC44A2 SLC44A5 SLC45A3 SLC48A1 SLC4A7 SLC4A8 SLC50A1 SLC5A11 SLC60A1 SLC66A3 SLC6A15 SLC6A6 SLC7A1 SLC7A11 SLC7A14 SLC8A3 SLC9A9 SLCO1A2 SLCO1B1 SLCO1C1 SLCO3A1 SLFN5 SLIT2 SLITRK1 SLITRK2 SMAD1 SMAD2 SMAD5 SMAP1 SMARCA1 SMARCA2 SMC5 SMCHD1 SMG9 SMIM19 SMIM5 SMIM8 SMOC1 SMPDL3A SMURF2 SMYD3 SNAP91 SNCA SNCAIP SNORC SNTG1 SNX16 SNX18 SNX2 SNX22 SNX24 SNX25 SNX29 SNX7 SNX9 SOBP SORBS1 SORL1 SORT1 SOS1 SOWAHA SOX21 SOX4 SOX5 SOX6 SOX8 SPAG6 SPAG9 SPATA22 SPATA9 SPATS2L SPDYE5 SPESP1 SPIDR SPINDOC SPIRE1 SPMIP4 SPNS2 SPOCK1 SPOCK3 SPON1 SPOPL SPP1 SPRED3 SPRY2 SPSB1 SPTAN1 SQSTM1 SRBD1 SRD5A3 SREBF1 SRGAP1 SRGAP2B SRGAP2C SRRM1 SRRM3 SS18L2 SSPN ST13 ST18 ST3GAL4 ST6GALNAC3 ST7 ST8SIA1 STAM2 STAP2 STARD3 STARD9 STAT2 STAT5B STAU2 STEAP1B STIM1 STIM2 STK3 STK32B STK33 STK38L STMN1 STMN4 STOM STRN STX10 STX3 STX7 STXBP5 STXBP5L STXBP6 SUCLG2 SUFU SUN1 SUN2 SUSD4 SV2B SVEP1 SVIP SWAP70 SYCE2 SYN2 SYNE1 SYNE2 SYNE3 SYNGR1 SYNJ2 SYNM SYPL1 SYT1 SYT14 SYT16 SYT9 SYTL2 SYTL4 SYVN1 TAB2 TACR3 TAFA1 TAFA4 TAFA5 TANC1 TAOK3 TARS3 TATDN3 TAX1BP3 TBC1D14 TBC1D4 TBC1D5 TBC1D8 TBC1D8B TBC1D9 TBCA TBCB TBL1XR1 TCAF1 TCAIM TCEAL7 TCF12 TCF25 TCF4 TCF7L1 TCF7L2 TCIM TCP1 TENM1 TENM2 TET2 TET3 TEX2 TF TFEB TFG TGIF1 THBS2 THBS4 THEM6 THEMIS THEMIS2 THRA THRB THSD4 THSD7A THUMPD2 TIAM1 TIGAR TIGD6 TIMM23B TIMP1 TIMP2 TJP1 TKT TLCD5 TLE1 TLE3 TLE4 TLK1 TLK2 TLN2 TLNRD1 TMBIM1 TMC6 TMC7 TMC8 TMCC2 TMED5 TMEFF2 TMEM108 TMEM117 TMEM123 TMEM131L TMEM132B TMEM132C TMEM139 TMEM140 TMEM144 TMEM151A TMEM163 TMEM165 TMEM17 TMEM171 TMEM178A TMEM179 TMEM229A TMEM232 TMEM235 TMEM244 TMEM255A TMEM258 TMEM26 TMEM273 TMEM41B TMEM59 TMEM63A TMEM64 TMEM65 TMEM67 TMEM98 TMEM9B TMIGD3 TMOD1 TMOD2 TMPRSS11F TMPRSS5 TMTC1 TMTC2 TNFAIP2 TNFSF9 TNIK TNPO3 TNR TNRC6A TNRC6B TNS3 TOM1L1 TOP1 TOX TP53INP1 TPCN1 TPCN2 TPM1 TPPP3 TPTE TPTEP2-CSNK1E TRAF3 TRAFD1 TRAK2 TRAPPC10 TRERF1 TRIM24 TRIM41 TRIM56 TRIM9 TRIO TRIP12 TRIQK TRMT2A TRPC4AP TRPC5 TRPM1 TRPM6 TRPS1 TRPV5 TRPV6 TSC22D1 TSC22D3 TSEN54 TSHR TSHZ1 TSHZ3 TSNARE1 TSPAN15 TSPAN18 TSPAN19 TSPAN3 TSPAN7 TSPAN8 TSPAN9 TSPYL2 TTC21B TTC23L TTC27 TTC28 TTC39B TTC39C TTC7A TTC8 TTF2 TTLL11 TTLL5 TTLL7 TTYH1 TTYH2 TUBA1A TUBA1B TUBB TUBB4A TXN TXNDC16 TXNIP TXNRD3 UBAP1L UBASH3B UBB UBC UBE2E1 UBE2E3 UBE2H UBE2Q2 UBE3A UBR1 UBR5 UCHL1 UCK2 UFL1 UFM1 UGCG UGDH UIMC1 UNC5C UNC80 UQCC5 URI1 URM1 UROS USH1C USHBP1 USP15 USP2 USP25 USP3 USP31 USP32 USP48 USP54 USP6NL UST UVRAG VAT1L VAX1 VCAN VEGFB VGLL4 VMP1 VPS11 VPS13A VPS13C VPS35 VPS41 VRK2 VSIG10 VSTM2B VSTM4 VTI1A VTI1B VXN WASF1 WASHC3 WBP2 WBP2NL WDFY2 WDR17 WDR33 WDR7 WHRN WIPF1 WIPI1 WLS WNK1 WSB1 WSCD1 WWC1 WWC2 WWP1 XKR4 XKR6 XPO1 XPR1 XRCC4 XYLB XYLT1 XYLT2 YBX3 YJEFN3 YPEL2 ZBED3 ZBED5 ZBED8L ZBTB1 ZBTB18 ZBTB7C ZC2HC1A ZC2HC1C ZC3H13 ZC3H7A ZC3HAV1 ZC4H2 ZDBF2 ZDHHC11 ZDHHC11B ZDHHC13 ZDHHC20 ZDHHC23 ZDHHC4 ZDHHC9 ZEB1 ZEB2 ZER1 ZFAND6 ZFHX4 ZFP36L2 ZFP57 ZFPM2 ZFYVE16 ZFYVE28 ZHX2 ZHX3 ZIK1 ZMAT3 ZMYND11 ZNF134 ZNF154 ZNF155 ZNF208 ZNF211 ZNF213 ZNF227 ZNF256 ZNF274 ZNF280D ZNF292 ZNF320 ZNF334 ZNF365 ZNF385D ZNF397 ZNF404 ZNF41 ZNF43 ZNF438 ZNF488 ZNF516 ZNF518B ZNF521 ZNF532 ZNF536 ZNF549 ZNF568 ZNF577 ZNF608 ZNF638 ZNF639 ZNF644 ZNF671 ZNF676 ZNF678 ZNF708 ZNF711 ZNF730 ZNF738 ZNF804A ZNF827 ZNF862 ZNF93 ZNF98 ZRANB1 ZSWIM6

Column: 41467_2023_37437_MOESM11_ESM.xlsx-Oligodendrocytes_0_8-Unnamed_0
Caption: compared to all other cell states in the same cell type (Supplementary Datasets 7, **8**)  Supplementary Dataset 8
Genes (958): ABCC1 ABHD2 ABTB2 ACOT13 ACSL3 ACTB ACTN2 ACTR1B ADAM12 ADAMTS18 ADARB2 ADD3 ADGRB3 ADGRL3 ADIPOR2 ADNP2 AFDN AFF3 AFF4 AFG1L AHSA1 AK5 AKAP17A AKAP19 ALCAM ANAPC15 ANGPT2 ANK3 ANKIB1 ANKRD36C ANKS1B ANLN ANO4 ANP32A ANXA5 AP1S3 AP3M1 APLP1 APOD APOO APP ARAP2 ARHGAP12 ARHGEF7 ARID3A ARID4A ARID4B ARID5B ARMC9 ARMCX4 ARPP21 ARRDC2 ASTN1 ATF3 ATMIN ATOH8 ATP11A ATP1A1 ATP2B4 ATP5MC2 ATP5PD ATP6AP2 ATP6V0A1 ATP6V1D ATP6V1G1 ATP8B1 B3GLCT BAG3 BAHCC1 BAIAP2L1 BAX BAZ2B BCAS1 BCAS2 BCAT1 BCDIN3D BCHE BCL6 BECN1 BEX3 BLOC1S4 BLZF1 BMP8A BMPER BNIP3L BRINP2 BRK1 BRMS1L BTG2 BTN2A1 C10orf90 C11orf71 C1GALT1C1 C1orf198 C2CD2 C6orf89 C8orf33 CACYBP CADM2 CALD1 CALR CAMSAP1 CAMTA1 CARF CARNS1 CBFA2T2 CCDC107 CCDC127 CCDC82 CCDC88A CCDC90B CCNH CCNY CCPG1 CCT7 CD22 CD82 CDC14B CDC26 CDH3 CDK18 CDKN2A CECR2 CEP120 CEP15 CEP170 CEP290 CEPT1 CERCAM CERS3 CFAP20 CGGBP1 CGRRF1 CHLSN CHORDC1 CHRNA6 CHRNA7 CHURC1-FNTB CIBAR1 CIRBP CISD2 CLIP2 CLK1 CNP CNTNAP2 COA4 COA6 COL18A1 COL9A2 COLGALT2 COMMD8 COPRS COQ3 CORO1C CORO2B COX4I1 COX5A COX5B COX7C COXFA4 CPD CPEB1 CPNE2 CPXM2 CRLF1 CRLF3 CRTC3 CRYAB CSMD3 CSRP1 CSTF1 CSTF2T CTDSPL CTNND2 CTR9 CUEDC2 CUTA CYC1 CYP4V2 CYTH1 DAAM1 DAAM2 DAD1 DAZAP1 DCP1B DCUN1D4 DDIT4 DDX50 DEGS1 DENR DGKD DHDDS DHODH DHRS7B DIP2B DIRAS2 DIXDC1 DLG1 DLG2 DLL1 DNAJA1 DNAJA4 DNAJB1 DNAJB2 DNAJB6 DNAJC15 DNAJC19 DNAJC6 DNM2 DOCK10 DPM3 DPP6 DPY19L1 DPYD DPYSL5 DRD4 DTD1 DTNA DUSP1 DUSP22 DUSP7 DYM DYRK1A E2F6 ECM2 EDIL3 EEFSEC EEPD1 EFCAB11 EFL1 EGLN3 EGR1 EID1 EIF4A1 EIF4E2 EIF4H ELOB ELOVL5 ELOVL7 ELP6 EMC3 EML1 ENO4 ENOPH1 ENOX1 EPB41L3 EPHA3 EPN2 ERAP1 ERBB4 ERCC8 ERMN ERMP1 ERP29 ESF1 ESRRG ETNK1 EXOC6B FAM107B FAM171A1 FAM174A FAM227B FANCL FAR1 FAR2 FAU FAXDC2 FBXL15 FBXO21 FBXO32 FBXO7 FCHO1 FCHSD2 FDFT1 FDPS FEM1C FERRY3 FGD4 FHIT FIGN FKBP5 FMNL2 FNIP2 FOS FOXK1 FRMD5 FTH1 FUBP1 FUT8 FXR1 GAB1 GAB2 GABARAPL1 GADD45B GADD45G GCFC2 GEMIN2 GFOD1 GIPC2 GLIPR2 GLRX5 GLUL GMPR2 GNAI1 GNAO1 GNG7 GOLPH3 GOSR1 GOT1 GPM6B GPR137 GPR17 GPR37 GPR62 GRAMD2B GRIA3 GRIA4 GRK3 GRM3 GSN GSTK1 GTF2A2 GTF2IRD1 GTF3C6 GTPBP8 H2AC6 H2BC11 H2BC18 H2BC5 H3-3B HAPLN2 HAX1 HBP1 HDAC2 HDAC7 HECTD4 HEPN1 HHIP HIP1R HIPK2 HK2 HMGCLL1 HMGN1 HNRNPA2B1 HNRNPU HS3ST5 HSD11B1 HSP90AA1 HSP90AB1 HSP90B1 HSPA1A HSPA1B HSPA4L HSPA8 HSPA9 HSPB1 HSPD1 HSPE1-MOB4 HSPH1 IAH1 IDH2 IFFO2 IFIT1 IFIT2 IFIT3 IFNA2 IFNGR2 IGF1R INSIG1 INSYN2A INTS6 INTU IPCEF1 IQCJ-SCHIP1 IQGAP1 ITCH ITGA2 ITGAV ITM2A ITSN2 IWS1 JAGN1 JAKMIP3 JAM3 JPT2 JRKL JUN JUNB JUND KALRN KANK4 KARS1 KAT6B KCNA2 KCND3 KCNK1 KCNMA1 KDM3A KDM6A KEL KHDRBS1 KIF1A KIF1B KIF5B KIF5C KIFAP3 KIFBP KLF6 KLHL2 KLHL32 KLHL5 KLRD1 KMT2E KRT10 LAMA2 LAMTOR1 LAMTOR4 LANCL1 LARP6 LDHB LDLRAD3 LGR4 LGR5 LHFPL3 LIMCH1 LIN54 LINS1 LPAR1 LPGAT1 LRIG1 LRP1B LRP2 LRP4 LRPAP1 LRRC1 LRRC4B LRRC4C LRRC8D LRRTM2 LRRTM3 LSM5 LTBP1 LUC7L M6PR MACROD2 MAG MAGOHB MAMDC2 MAML2 MANEA MANF MAP1A MAP1B MAP3K2 MARCHF3 MARK3 MBOAT2 MBP MDGA2 MDH2 MEGF10 MEIS2 METTL21A METTL3 MFF MGAT5 MIF4GD MIPEP MLLT10 MN1 MOB3B MOBP MOG MOGS MORF4L2 MRPL17 MRPL2 MRPL34 MRPL40 MRPL43 MRPL51 MRPL57 MRPS12 MRPS27 MRPS33 MRPS7 MSI2 MSMO1 MT-CO1 MTCH1 MTHFD1L MTMR11 MTMR4 MTURN MXD1 MYL12B MYO1E MYO5B MYO6 MYO9B NAA35 NAALAD2 NAGLU NARS1 NAT9 NCAM2 NCBP2AS2 NCK1 NCKAP5 NCOA5 NDE1 NDFIP1 NDFIP2 NDP NDUFA12 NDUFA6 NDUFA8 NDUFAB1 NDUFAF8 NDUFB11 NDUFB3 NDUFB5 NDUFB7 NDUFB9 NDUFS3 NDUFS4 NDUFS6 NDUFS8 NECAP2 NFAT5 NFATC1 NFIX NHLRC3 NIT1 NLGN1 NME6 NMUR2 NOM1 NOP56 NOP58 NPC1 NR1D2 NR4A1 NSMCE2 NTNG2 NTRK2 NUAK1 NUBP2 OPALIN ORMDL1 OSBPL1A OSBPL9 OSGEPL1 OTUD7B OVGP1 OXLD1 P3H1 P4HA1 P4HB PACS2 PAFAH1B1 PAK5 PALS1 PAPSS1 PARK7 PBX1 PCCB PCDH9 PCED1A PCGF5 PCMTD2 PCNA PCSK6 PDE1A PDE1C PDE4B PDE4D PDE4DIP PDE8A PDZD2 PDZRN4 PEAK1 PELI1 PER3 PEX1 PEX11B PEX5L PFDN1 PFN1 PGCKA1 PGS1 PHAX PHLDB1 PHYHIPL PIEZO2 PIGB PIGT PIH1D1 PKP4 PLA2G4C PLAAT4 PLCL1 PLCL2 PLD5 PLEKHA6 PLEKHG1 PLEKHH2 PLLP PLP1 PLS3 PLXDC2 PMP2 PNKD POC1B POFUT1 POLE POLR2F POLR2K POLR3F PPFIA2 PPIB PPIL1 PPM1G PPP1R12B PPP1R15A PPP1R3C PPP2R2D PPP6R1 PRADC1 PRDM4 PREX1 PRKACB PRKCZ PRKX PRPF38B PRPS1 PSD3 PSMD4 PSMD8 PTGES3 PTN PTP4A2 PTPN11 PTPN4 PTPRD PTPRU PTRH2 PXK PYGB QDPR QKI QSOX2 QTRT2 R3HDM2 RAB21 RAB22A RAB30 RAB5IF RAB9A RABAC1 RALA RALGAPA1 RAPGEF4 RAPGEF5 RAPH1 RARRES1 RASA3 RASGRF1 RASGRF2 RBFOX1 RBM15 RBM23 RBM26 RCC1 RDH14 REEP5 RER1 RETREG3 REV3L RFXAP RGCC RGN RGS2 RHBDL3 RHOG RHOU RIC1 RILPL1 RLF RMP64 RNASE1 RNF121 RNF130 RNF220 RPAP1 RPL10 RPL10A RPL13 RPL19 RPL24 RPL27A RPL29 RPL30 RPL32 RPL36AL RPL7A RPL8 RPLP1 RPP30 RPP38 RPS15 RPS19 RPS19BP1 RPS27A RPS3 RPS4X RPS6KA2 RPS7 RPSA RRAGD RUFY2 RYR2 SALL3 SAP18 SAP30L SAR1B SASH1 SCAND1 SCD5 SCN8A SCNM1 SCYL3 SDF2 SEC14L5 SECISBP2L SELENOF SEMA4D SEPTIN7 SERAC1 SERPINH1 SESN1 SETD1A SETMAR SF3A3 SFMBT2 SGCB SGF29 SGK1 SH3GL3 SH3PXD2A SH3RF1 SHARPIN SHROOM4 SHTN1 SIAH2 SIK3 SIM2 SIRAL1 SIRT2 SLAIN1 SLC12A2 SLC22A17 SLC24A2 SLC25A11 SLC25A13 SLC25A29 SLC25A33 SLC25A4 SLC25A48 SLC25A5 SLC38A1 SLC38A2 SLC39A11 SLC44A1 SLC45A2 SLC48A1 SLC4A8 SLC5A11 SLC66A3 SLC6A12 SLC6A8 SLC7A11 SLC8A3 SLCO3A1 SLFN5 SLIRP SLIT2 SLITRK1 SMAD9 SMARCA2 SMDT1 SMIM17 SMIM19 SMIM29 SMOC1 SNAPC5 SNAPIN SNX1 SNX24 SNX29 SORL1 SORT1 SOX10 SOX9 SPINT2 SPOP SPSB3 SRGAP3 SRSF2 SRSF6 SRSF7 SSBP2 SSR2 ST13 ST3GAL2 ST3GAL6 STAM STARD13 STEAP1B STIP1 STRN3 SULT1A1 SURF1 SYNDIG1 SYNJ2 SZT2 TAOK1 TATDN3 TBC1D12 TBCC TCF12 TCP1 TCTN3 TEAD1 TERF2IP TESK2 TEX264 TEX30 TFIP11 TGS1 THBS4 THOC2 THTPA TIMM13 TIMM21 TIMM8B TMCC2 TMED1 TMED9 TMEFF2 TMEM165 TMEM179 TMEM179B TMEM186 TMEM208 TMEM220 TMEM223 TMEM229A TMEM258 TMEM269 TMEM69 TMF1 TMIGD3 TMTC4 TMUB2 TNXB TOB2 TOE1 TOM1L1 TOP1 TOP2B TPM4 TRA2B TRAK1 TRIM2 TRIO TRMT10C TRMT13 TRNT1 TRPC5 TSC22D2 TSG101 TSPAN5 TTLL7 TTPAL TULP4 TXNIP TYRO3 UBB UBC UBE2B UBE2D3 UBE2H UBE2J1 UBE2R2 UBE4B UCHL3 UGT8 UNC5C UPF1 UQCC3 UQCRFS1 UQCRQ URI1 USE1 USP32 USP9X VAPA VCL VPS25 VPS35 VPS37A VPS72 WAC WDHD1 WDR11 WDR83 YIPF3 YWHAG YWHAQ YWHAZ ZBTB38 ZBTB44 ZC2HC1C ZC3H12C ZC3HC1 ZC4H2 ZCCHC4 ZDHHC15 ZDHHC20 ZDHHC9 ZFAND2A ZFAND5 ZFP36 ZFPM2 ZFTRAF1 ZHX3 ZKSCAN3 ZNF138 ZNF202 ZNF213 ZNF239 ZNF287 ZNF322 ZNF354A ZNF451 ZNF488 ZNF644 ZNF7 ZNF721 ZNF75A ZNF775 ZNF808 ZNF830 ZNF843 ZSCAN12 ZSCAN9 ZSWIM8
